Paper: PMC3774803
Gene lists read by software from the paper's tables and supplementary files (Rummagene). Names were converted to human gene symbols, whatever the organism studied; row order is not kept.

Column: pone.0074198.nxml--Unnamed_0
Caption: (Eppendorf, Hamburg, Germany) using SYBR green master mix and primers (both from Invitrogen; see **Table 1**)  Primer sequences to quantify the TLR expression on DC after different stimuliTLR1TLR2TLR3TLR4TLR5TLR6TLR7TLR8TLR9MyD88β-actin
Genes (9): TLR9, TLR2, TLR1, TLR5, TLR8, TLR6, TLR4, TLR7, TLR3
